Paper: PMC10666216
Source: Rummagene, which extracts columns of genes from supplementary tables. Genes are given as human symbols even where the study used another organism, and not in the table's order.

Column: ao3c06605.nxml--Unnamed_0
Caption: all 15 PPN-PCL-NPs according to their compositions, and the resulting values are documented in **Table 2**  Experimental Compositions Derived from 33-BBD for PPN-PCL-NP Preparation with Values of Y1 (PS), Y2 (PDI), and Y3 (% EE)runsF1F2F3F4F5F6F7F8F9F10F11F12F13F14F15
Genes (10): ATP5PF, F10, F11, F12, F2, F3, F5, F7, F8, F9
